Gene lists read by software from the paper's tables and supplementary files (Rummagene). Names were converted to human gene symbols, whatever the organism studied; row order is not kept.

Genes (5): CD4, CD8A, IL7R, NCAM1, TIGIT
Column: DataSheet_1.docx-2-Antibodies_for_PBMC_Nb_binding
Caption: described previously (42). The sequences of the nine selected Nbs can be found in **Supplementary Figure 1**  Click here for additional data file

Paper: PMC10548220
